Paper: PMC4270780
Gene lists read by software from the paper's tables and supplementary files (Rummagene). Names were converted to human gene symbols, whatever the organism studied; row order is not kept.

Column: ppat.1004566.s009.docx-0-TABLE_S1
Caption: high throughput qPCR assay encompassing a cross-section of genes identified in the genomic analysis (**S1 Table**)  Primer sequences and probes used for the high throughput qPCR analysis. (DOCX)  Click here for additional data file
Genes (82): ADAR, GCLC, IFITM3, IFNL2, NQO1, CXCL10, MAP3K14, IDO1, OASL, FCGR2A, IFITM1, IFITM2, TANK, DDIT4, IFI16, TNFSF10, CCL3L1, RSAD2, TAP1, MAVS, SOCS3, IRF3, IKBKE, IFNL1, RELA, CCL3, KEAP1, STAT1, TLR8, MRC1, TRAF3, CASP1, IFI6, GCLM, SQSTM1, TLR7, B2M, TRAF6, ISG15, BIRC3, TICAM1, IFIH1, SOCS1, PMAIP1, IFNA2, IL6, NFKB1, RIGI, IL1B, NFE2L2, APOBEC3A, IRF1, IFNLR1, CD209, IRF9, OAS3, IFNAR1, FCGR1A, RIPK1, MX2, CXCL8, IL10, XBP1, GAPDH, CASP4, IFIT2, TNFAIP6, MX1, IFNAR2, TNF, IKBKB, ACTB, IFNB1, TLR3, XAF1, SERPING1, IFIT1, SOD2, DDX41, C1R, CHUK, IL1A
